Source: Rummagene, which extracts columns of genes from supplementary tables. Genes are given as human symbols even where the study used another organism, and not in the table's order.

Genes (37): SLC9B1, SIRPA, AP1B1, GXYLT1, PRSS3, ZNF717, EFCAB13, CNOT2, PABPC3, KRTAP4-1, CD177, PAGE1, BICRA, SARM1, NUAK2, SPAG9, FAM20C, MUC3A, WT1, AQP7, MUC6, HEATR6, SIRPB1, ANKRD36, CELA1, FRG2B, SPATA31C1, BPIFC, DLEC1, OR8U1, RSPH3, TAS2R19, ITGB6, MUC19, HERC2, TAS2R43, ARL13B
Column: MGG3-7-e697-s002.doc-0-Gene
Caption: identified 52 novel NS/SS/Indels that were shared by two individuals in this family (Table **S2**)  Click here for additional data file

Paper: PMC6565563
